Paper: PMC7160538
Gene lists read by software from the paper's tables and supplementary files (Rummagene). Names were converted to human gene symbols, whatever the organism studied; row order is not kept.

Column: or-43-06-1771.nxml--mRNA
Caption: (NKX3-1), interleukin 6 signal transducer (IL6ST) and forkhead box O1 (FOXO1) are presented in **Table II**  Pairwise Pearson correlation analysis between five optimal differentially expressed miRNAs and their target differentially expressed mRNAsSFRP1EDNRBNR4A3NKX3-1FHL2IL6STFOXO1
Genes (7): FHL2 SFRP1 FOXO1 IL6ST NR4A3 NKX3-1 EDNRB
